Source: Rummagene, which extracts columns of genes from supplementary tables. Genes are given as human symbols even where the study used another organism, and not in the table's order.

Genes (6): CCL2 CD68 GAPDH IL10 MRC1 TNF
Column: fphys-12-588358.nxml--Gene_studied
Caption: pM/ml; Integrated DNA Technologies, San Diego, CA. The primer sequences used are listed in **Table 1**  Sequences of primers used in this investigationCD11bCD206GAPDHCD11cCD68TNF-aIL-6bIL-10MCP-1N0 × 2N0 × 4

Paper: PMC8039313
